Paper: PMC13713405
Source: Rummagene, which extracts columns of genes from supplementary tables. Genes are given as human symbols even where the study used another organism, and not in the table's order.

Column: Table1.xlsx-Table_S5-Unnamed_13
Genes (173): ABTB3, ACSL5, ACTA2, ADAM19, ALOX5AP, AMBP, ANK3, ANKRD53, ANO2, ANXA8, AOX1, ARHGAP9, ARHGDIB, ARPC5, ARSK, ATP8B4, ATP9A, B3GNT8, B4GALNT2, BAIAP2L2, BCL2A1, BICD2, C18orf32, C1R, C1orf174, CASP7, CCDC159, CCL2, CCL20, CD74, CDCP1, CDH16, CDK14, CDS1, CEND1, CERS6, CES4A, CHST14, CSF2, CTSE, CTSS, CYP1B1, DGAT2, DNAH12, DRAXIN, DRC2, DYSF, EDN2, EVI2B, EXOC3L4, FAM234B, FBXO27, FETUB, FGF17, FILIP1L, FLG, FN1, FOXP4, G3BP2, GAL3ST1, GBP4, GCKR, GPAA1, GPR68, GRIA4, H2BC5, HABP4, HAPLN3, HOOK1, HPCAL1, HSDL2, ICAM1, ID3, ITGA1, JUNB, KANK3, KRT15, KRT2, KSR2, LAMC2, LMO1, LYPD6, MAP4K2, MAPK8IP1, MED11, MEF2C, MEI1, MEX3D, MFN2, MREG, MT1A, NACAD, NEURL1B, NFKBID, NINJ2, NKX2-5, NOLC1, NPPC, NPY, NSG1, NTN1, NTNG1, OGFR, OLFML2A, OSBPL5, OSTM1, PCDH7, PCNX3, PDE6A, PDZK1, PEG10, PERP, PGM2L1, PHF7, PID1, PLCD4, PPP1R14C, PRRG2, PRX, PTPRN, R3HCC1, RAB11FIP2, RAB17, RGS19, RHEBL1, RHOU, RPIA, RSPH1, RTL5, S100A3, S100A4, SCARF1, SCN4B, SDC2, SEM1, SEPTIN5, SERPIND1, SETD7, SH3TC1, SLC38A11, SMIM32, SNAPC3, SOCS1, SOX9, SPNS3, SPX, STX12, TAGLN, TCF7L1, TDRD9, THY1, TIMM17B, TMEM14A, TMPRSS7, TPM4, TTC29, VAMP3, VASN, VCAM1, VOPP1, VSTM1, WRNIP1, YWHAZ, ZFP90, ZNF114, ZNF184, ZNF429, ZNF616, ZNF658, ZNF678, ZNF845, ZSCAN29, ZW10
